Paper: PMC6365106
Source: Rummagene, which extracts columns of genes from supplementary tables. Genes are given as human symbols even where the study used another organism, and not in the table's order.

Column: v1.xml-Table_1-SLC_SLCO_Transporters
Genes (25): SLC10A2 SLC11A1 SLC13A5 SLC16A10 SLC16A13 SLC16A3 SLC16A9 SLC22A1 SLC22A2 SLC22A3 SLC24A3 SLC25A1 SLC25A11 SLC2A9 SLC30A6 SLC34A1 SLC38A4 SLC38A7 SLC44A4 SLC44A5 SLC5A11 SLC6A20 SLC7A5 SLC7A6 SLC7A9
